Paper: PMC6367716 (part 10 of 23)
Gene lists read by software from the paper's tables and supplementary files (Rummagene). Names were converted to human gene symbols, whatever the organism studied; row order is not kept.

Column: NIHMS1516330-supplement-8.xlsx-FvS_-_follicular-Unnamed_0
Caption: anatomic sites, utilizing differential gene expression analysis (Figure 5; Experimental Procedures; Tables S5 and **S6**)
Genes (1021): A2ML1, AADAC, AADACL2, ABI3BP, ABRACL, ACADVL, ACSBG1, ACSL1, ACSL3, ACTG1, ACTN1, ACTR10, ACTR6, ACVR2A, ADGRL3, AFF4, AHNAK2, AHR, AIF1L, AIG1, AKAP1, AKAP17A, AKIRIN2, AKR1C2, ALCAM, ALDH3A1, ALDH3A2, ALDH9A1, ALDOA, ALOX15B, AMD1, ANGPTL2, ANKH, ANXA2, ANXA7, ANXA8, API5, APIP, APOE, APRT, AQP3, ARAP2, ARF4, ARFGEF1, ARGLU1, ARHGEF12, ARL5A, ARL5B, ARL6IP6, ARPC1B, ARPC4, ARPC5, ASAH1, ASH1L, ASPH, ATAD2B, ATF4, ATF7IP, ATL2, ATM, ATP1B1, ATP1B3, ATP5F1E, ATP5MF, ATP5MG, ATP5MJ, ATP6V0A1, ATP6V1G1, ATXN2, ATXN7L3B, B2M, B3GNT2, BAG5, BAP1, BBLN, BBOX1, BCHE, BCL11B, BCL2A1, BCLAF1, BEX3, BFAR, BHLHE41, BICDL2, BLOC1S2, BLVRB, BMP7, BRD8, BROX, BTF3L4, BTG1, BTG2, BUD23, C12orf57, C12orf75, C14orf119, C1QTNF12, C1R, C1orf52, C5orf24, CA2, CACNB4, CALD1, CALM3, CALML3, CALML5, CANX, CAPG, CAPN7, CASP14, CAV1, CAVIN2, CAVIN3, CBR1, CCDC47, CCDC51, CCDC59, CCDC91, CCN2, CCND2, CCSER2, CD109, CD151, CD164, CD24, CD2AP, CD36, CD40, CD44, CD83, CD9, CDC123, CDC25B, CDC42BPB, CDC50A, CDC50B, CDCA7, CDK13, CDKN1C, CDKN2B, CEBPD, CENPA, CENPM, CENPU, CEP68, CERS3, CES2, CFAP251, CFAP68, CHD7, CHD9, CHI3L2, CHMP5, CHP2, CHPT1, CIRSR, CISD1, CKAP4, CKMT1A, CLCA4, CLCN3, CLDN1, CLDN4, CLDN7, CLEC2A, CLIC3, CLMB, CLOCK, CLSPN, CLTB, CMPK1, CNFN, CNP, COA1, COBL, COL14A1, COL4A5, COMMD6, COMT, COPRS, COPS5, COPS9, COPZ2, COX11, COX6C, COX7B, COX7C, COX8A, COXFA4L2, CRABP2, CREB5, CREG1, CRIP2, CRYAB, CRYBG3, CRYM, CSDE1, CSRP1, CST1, CST3, CST6, CSTA, CSTB, CSTPP1, CTNNBIP1, CTSB, CTSH, CTSK, CTTNBP2NL, CWC22, CWH43, CXADR, CXCL10, CXCL9, CYB5R3, CYP1B1, CYP27A1, CYP3A5, CYP4B1, CYP4F12, CYRIB, CYSLTR1, CYSRT1, DALRD3, DBI, DCAF6, DCN, DCT, DCTN2, DCUN1D1, DCXR, DDB2, DDIT4, DDX3Y, DDX5, DDX60, DEFB1, DEGS1, DEGS2, DEK, DENND2B, DGAT2, DHFR, DHX9, DIAPH1, DKK3, DLK1, DLX2, DLX3, DLX5, DMKN, DNAJB1, DNAJB14, DOCK7, DPYSL2, DSC1, DSG1, DSG3, DTWD1, DUSP4, DYNLT1, ECH1, ECHDC1, EDF1, EEF1A1, EFEMP1, EFHD2, EGR2, EHMT1, EIF1AX, EIF1AY, EIF3G, EIF3J, EIF3L, EIF4A2, EIF4G1, ELOVL4, ELP6, EML2, EMP1, EMP2, ENAH, ENO1, EPB41, EPHX1, EPHX2, EPS8L1, ERRFI1, ETFA, ETS2, EXOC6B, EXOSC10, EXOSC8, F3, FABP7, FAM13A, FAM13B, FAM174A, FAM25A, FAM3C, FARSA, FBXL3, FBXO27, FBXO32, FGF7, FGFBP1, FGFR2, FILIP1L, FLG, FLNA, FLNB, FMO1, FNBP4, FSCN1, FSTL1, FTH1, FTSJ3, FXYD6, FZD6, G3BP1, GABARAPL2, GALNT1, GAMT, GAN, GAPDH, GAPDHS, GATM, GBP2, GBP6, GCLM, GFOD1, GGCT, GGH, GHITM, GJB1, GJB2, GJB3, GLRX, GLTP, GLUL, GMNN, GNAI2, GNAI3, GNB4, GPATCH2L, GPR143, GPR157, GPR87, GPX1, GPX3, GPX4, GRHL2, GRHPR, GSE1, GSK3B, GSTO1, GTF3C1, GYPC, H1-4, H2AJ, H2BC15, H3-3A, HACD3, HADHA, HCFC1R1, HEATR1, HECTD1, HELLS, HERC2, HERC6, HES1, HES6, HEY1, HIGD2A, HINT1, HK1, HLA-A, HLA-B, HLA-C, HLA-DQB1, HLA-E, HMGB2, HMGCR, HMGN2, HNRNPA2B1, HNRNPUL2, HOXA9, HOXC10, HOXC9, HPGD, HPGDS, HR, HSBP1L1, HSD17B2, HSDL2, HSP90AA1, HSPA1A, HSPA5, HSPA6, IBTK, ID2, IDH1, IDH2, IDS, IER3, IER5, IFI27, IFI27L2, IFIT2, IFITM3, IFT27, IGF2, IL1R2, IMP4, INO80C, IPO5, IPO7, IRAG2, IRF1, IRF3, ITGB4, ITM2A, ITPR2, IVL, JAK1, JKAMP, JUNB, KCNK1, KDELR2, KIF1B, KLF3, KLF4, KLF5, KLHL24, KLK1, KLK10, KLK11, KLK7, KLK8, KRCC1, KREMEN2, KRT1, KRT10, KRT13, KRT14, KRT15, KRT16, KRT17, KRT18, KRT19, KRT23, KRT31, KRT5, KRT6A, KRT6B, KRT6C, KRT77, KRT80, KRTDAP, LAD1, LAPTM4A, LARS1, LBR, LDAF1, LDHA, LGALS3, LGALS3BP, LGALS7, LGALS7B, LHX2, LMCD1, LMNA, LMO7, LNP1, LPAR6, LPCAT2, LRATD1, LRPAP1, LRRFIP1, LSM14A, LSP1, LY6D, LY6E, LY6K, LZTS1, MAB21L4, MACO1, MACROD1, MAF, MAFF, MAL, MANF, MAOA, MAPKAP1, MARCHF7, MARCKS, MBNL1, MBOAT2, MBTD1, MC1R, MCC, MCM5, MEIS2, MEST, MFSD1, MFSD2A, MGLL, MIA3, MIX23, MLANA, MLF2, MLX, MMAB, MOB1A, MOB4, MOSPD1, MOXD1, MPC1, MRFAP1, MRPL20, MRPL42, MRPS30, MSH2, MT-CO1, MT-CYB, MT-ND1, MT-ND2, MT-ND3, MT-ND4, MT-ND4L, MT2A, MTERF2, MTHFD2L, MTX2, MUC15, MUCL1, MXRA5, MYH9, MYL9, MYO1C, MYO9A, MZT1, MZT2B, NAA38, NACA, NAP1L1, NBL1, NBN, NBPF14, NCAPH2, NCCRP1, NCK1, NCKAP5, NDN, NDRG1, NDUFB5, NDUFS5, NDUFV3, NENF, NFIB, NFKBIA, NMT1, NMU, NOP53, NOP58, NOSIP, NPIPB5, NR4A3, NSA2, NSG1, NSL1, NSMCE4A, NTRK2, NUAK1, NUCLEOLIN, NUDCD2, NUDT2, NUDT8, NUDT9, NUFIP2, NUP50, NUP93, OAZ2, OLFM2, OPTN, OSBPL1A, OSBPL2, OST4, OSTC, OTULINL, PALLD, PAPSS1, PAQR4, PARD3, PCBP1, PCM1, PCMTD1, PCMTD2, PCSK2, PDCD4, PDCD6, PDE4C, PDHA1, PDIA3, PDIA4, PDLIM1, PDLIM4, PELI1, PEX3, PFN1, PGM2, PGRMC1, PHF3, PHF6, PHLDA3, PHPT1, PHYHIP, PIGP, PIGX, PIK3C2G, PITPNB, PITX2, PKM, PKNOX1, PLAC9, PLAGL1, PLAUR, PLEC, PLEKHF2, PLLP, PLP2, PLTP, PMEL, PMP22, PMVK, PNPLA4, PNPT1, PNRC1, PNRC2, POLR1D, POSTN, PPA2, PPARA, PPFIBP1, PPM1B, PPME1, PPP1R14B, PPP1R14C, PPP1R1C, PPP2R2A, PPP3CA, PPP4R3B, PRKAR1A, PRKCSH, PRP4K, PRSS3, PRXL2A, PSEN2, PSMB4, PSMB9, PSMD13, PSME1, PSME3IP1, PTGDS, PTGS1, PTMS, PTN, PTPMT1, PTPN13, PTPRF, PTPRZ1, PXMP4, PYDC1, PYGL, PYURF, RAB10, RAB11A, RAB11B, RAB13, RAB27B, RAB40B, RAC3, RALGAPA1, RALGPS2, RANBP6, RAP1A, RARRES2, RASD1, RASSF6, RB1, RBBP7, RBM6, RBMS1, RBMX, RBP1, RDH11, RDX, RELB, RERE, RFC1, RGCC, RHBDL2, RHCG, RHEB, RHOBTB3, RIF1, RIGI, RLIG1, RNASE6, RNASEH2C, RND3, RNF43, RNF7, RO60, RORA, RPA2, RPL11, RPL19, RPL22, RPL23, RPL23A, RPL24, RPL26, RPL27, RPL28, RPL29, RPL3, RPL30, RPL31, RPL34, RPL35, RPL35A, RPL36, RPL36A, RPL36AL, RPL37, RPL37A, RPL38, RPL39, RPL4, RPL41, RPL5, RPL7, RPL7A, RPL9, RPLP0, RPLP1, RPLP2, RPP38, RPS10, RPS11, RPS12, RPS15, RPS15A, RPS16, RPS17, RPS18, RPS19, RPS20, RPS21, RPS24, RPS25, RPS26, RPS27, RPS27L, RPS28, RPS29, RPS3A, RPS4X, RPS4Y1, RPS5, RPS7, RPS8, RPS9, RPSA, RRAD, RRAGA, RSRP1, RTN4, RUNX3, RWDD1, S100A1, S100A10, S100A11, S100A13, S100A16, S100A2, S100A6, S100A7, S100A8, S100A9, SACK1C, SAFB2, SAR1B, SAT1, SBDS, SBNO1, SC5D, SCAF11, SCAMP1, SCAMP2, SCAPER, SCEL, SCOC, SCPEP1, SDC1, SDC4, SDE2, SEC61G, SEH1L, SELENOH, SELENOW, SEMA3C, SEMA5A, SENP5, SENP6, SEPTIN7, SERGEF, SERPINA12, SERPINB13, SERPINB2, SERPINB3, SERPINB4, SERTAD2, SETD2, SFN, SGCE, SGK1, SH3BGRL3, SH3D19, SHMT1, SHPRH, SINHCAF, SIRT2, SKP1, SLC16A1, SLC16A7, SLC24A5, SLC25A1, SLC25A25, SLC25A3, SLC25A33, SLC25A5, SLC27A3, SLC2A1, SLC38A1, SLC4A1AP, SLC71A1, SLC75A1, SLC7A5, SMAD1, SMAD5, SMAGP, SMARCA2, SMCO4, SMDT1, SMIM30, SMIM5, SMURF2, SNAP23, SNCA, SNRPD3, SNRPF, SNRPG, SNX21, SOCS3, SORD, SORT1, SOSTDC1, SOX9, SPARC, SPCS2, SPECC1, SPI1, SPNS1, SPRR1B, SQLE, SQOR, SRGAP3, SRP9, SRPK2, SRPRA, SRSF5, SSNA1, ST3GAL5, STIP1, STK25, STK3, STMN1, STRAP, STT3B, STX3, STXBP3, SUCNR1, SUDS3, SULT1E1, SULT2B1, SVIL, SYF2, SYT8, TAGLN2, TAX1BP3, TBX3, TCEA3, TCF4, TCHP, TDG, TECRL, TENT5B, TEX9, TFAP2C, TGFBI, TGFBR3, THBS2, THEM5, THOC2, TIMP3, TINAGL1, TIPARP, TM7SF2, TM9SF2, TM9SF3, TMA7, TMBIM6, TMEM128, TMEM165, TMEM204, TMEM254, TMEM258, TMEM40, TMEM45A, TMEM59, TMEM68, TMEM9B, TMF1, TMPO, TMSB10, TMSB4X, TNFAIP1, TNFRSF19, TNIP2, TNNT3, TOMM7, TP53AIP1, TPT1, TRAM1, TRAPPC2L, TRIM29, TRIM47, TRIM63, TRPM7, TSN, TSPAN13, TSTD1, TTC14, TTLL12, TUBA1C, TUBB, TWF1, TYMP, TYRP1, UACA, UBA52, UBC, UBE2G1, UBE2L6, UBE2Q2, UBE3A, UBQLN1, UBR2, UBR5, UBXN6, UGP2, ULK3, UQCR10, UQCRC2, UQCRH, USP3, USP33, USP34, UTP23, UTP3, UTRN, VAV3, VDR, VIM, VNN1, VPS26A, WAPL, WBP2, WFDC2, WHAMM, WWP1, YBX1, YIPF6, YWHAB, YWHAG, YWHAH, ZBTB11, ZBTB16, ZCRB1, ZDHHC13, ZDHHC3, ZFC3H1, ZFP36L1, ZFP36L2, ZFR, ZG16B, ZKSCAN1, ZMYND11, ZNF138, ZNF217, ZNF331, ZNF431, ZNF503, ZNF57, ZNF638, ZNF770, ZNF91, ZNHIT1, ZRANB2

Column: NIHMS1516330-supplement-8.xlsx-FvS_-_channel-Unnamed_0
Caption: anatomic sites, utilizing differential gene expression analysis (Figure 5; Experimental Procedures; Tables S5 and **S6**)
Genes (1970): A2ML1, AADAC, AAMDC, AAMP, ABCA1, ABCA5, ABCC5, ABCE1, ABHD17A, ABHD3, ABHD5, ABI2, ACAA1, ACAA2, ACADVL, ACAT1, ACBD5, ACIN1, ACSL3, ACTA2, ACTB, ACTG1, ACTL6A, ACTN1, ACTN4, ACTR10, ACVR2A, ACYP1, ADAM10, ADAM15, ADAR, ADD3, ADGRG1, ADGRL3, ADH5, ADIRF, ADK, ADM, ADRB2, AFMID, AGTRAP, AHCY, AHCYL1, AHNAK, AHNAK2, AIMP2, AK1, AKR1C1, AKR1C3, ALCAM, ALDH1A1, ALDH2, ALDH3B2, ALDH7A1, ALDH9A1, ALDOA, ALDOC, ALKBH7, ALOX15B, AMD1, ANAPC11, ANAPC16, ANKIB1, ANKRD22, ANKRD36, ANKRD36C, ANKRD39, ANKRD44, ANKRD50, ANKRD9, ANO1, ANP32B, ANXA1, ANXA2, ANXA3, ANXA8, APEH, APH1A, API5, APIP, APOC1, APOE, APP, APPL1, AQP3, AQR, AR, ARB2A, ARCN1, ARGLU1, ARHGAP11A, ARHGAP18, ARHGAP5, ARHGEF10, ARHGEF12, ARHGEF28, ARID1A, ARID5B, ARL1, ARL4A, ARL4D, ARL6IP5, ARL6IP6, ARLN, ARPC1B, ARPC2, ARPC5, ARPC5L, ASB8, ASH1L, ASH2L, ATAD1, ATAD2B, ATAD3A, ATAD5, ATF3, ATF4, ATF7IP, ATF7IP2, ATG2A, ATG4D, ATL2, ATOSB, ATP10D, ATP1A1, ATP1B1, ATP1B3, ATP2C1, ATP5F1A, ATP5F1E, ATP5MG, ATP5MJ, ATP5MK, ATP6AP2, ATP6V0D1, ATRX, ATXN2, ATXN7L3B, AURKAIP1, AVPI1, AZI2, B3GAT3, BACH1, BAD, BARD1, BAX, BAZ2A, BAZ2B, BBC3, BBLN, BCAM, BCAN, BCHE, BCL11A, BCL11B, BCL7A, BCL7C, BDH2, BEX4, BICDL2, BID, BIRC2, BIRC6, BLTP1, BLVRA, BLVRB, BMAL1, BPGM, BRD2, BRWD1, BTF3, BTG2, BTG3, BYSL, BZW1, C11orf58, C12orf57, C12orf75, C15orf40, C15orf61, C19orf33, C1D, C1orf122, C21orf91, C5orf15, C5orf24, C6orf132, CADM1, CALCOCO1, CALD1, CALM1, CALM2, CALML3, CALML5, CALU, CAND1, CANX, CAPN3, CAPN7, CAPZA2, CARD18, CARHSP1, CAST, CAV1, CAV2, CAVIN1, CAVIN3, CBR1, CBR3, CBX1, CBX4, CBY1, CCDC124, CCDC14, CCDC167, CCDC3, CCDC47, CCDC6, CCDC66, CCDC80, CCDC85B, CCDC91, CCL19, CCL27, CCN1, CCN2, CCNB1, CCNB1IP1, CCND1, CCND2, CCND3, CCNI, CCNL2, CCNT2, CCP110, CCSER2, CCT4, CCT5, CD14, CD164, CD24, CD36, CD44, CD46, CD59, CD63, CD74, CD9, CD99, CDA, CDC16, CDC25B, CDC26, CDC50A, CDC6, CDC73, CDCA7, CDCA7L, CDH1, CDH13, CDK2AP2, CDK5RAP2, CDK6, CDKN1A, CDKN2AIP, CDKN2B, CDKN2C, CDV3, CEBPA, CEBPB, CEBPD, CEBPZ, CENPF, CENPH, CENPK, CEP104, CEP78, CERS6, CES2, CFAP410, CFAP68, CHCHD10, CHCHD6, CHD3, CHD4, CHD7, CHD9, CHML, CHMP1A, CHMP5, CHP1, CHPT1, CHURC1, CIDEA, CIRBP, CITED2, CKLF, CKMT1B, CKS1B, CLCA2, CLDN1, CLEC2B, CLIC1, CLIC3, CLIP1, CLK1, CLMB, CLOCK, CLPX, CLSTN1, CLTA, CMAS, CMPK1, CMYA5, CNN2, CNN3, CNTRL, COA3, COBL, COBLL1, COL18A1, COL4A5, COL7A1, COMMD2, COMMD6, COPRS, COPS2, COPS8, COQ9, COX11, COX4I1, COX5A, COX6A1, COX6B1, COX7B, COX7C, COX8A, COXFA4L2, CPEB2, CPQ, CPSF2, CRABP1, CREBZF, CREM, CRIP2, CRIPT, CRYZ, CRYZL1, CS, CSAD, CSDE1, CSNK1G3, CSNK2A1, CSRNP1, CST1, CST6, CSTA, CSTB, CTDNEP1, CTDSPL2, CTNNA1, CTSA, CTSB, CTSC, CTSD, CTSH, CTTNBP2NL, CUEDC2, CUL3, CUL5, CUTA, CUX1, CWF19L2, CWH43, CXADR, CXCL14, CYB5A, CYB5R1, CYB5R3, CYBA, CYBRD1, CYP20A1, CYP2U1, CYP3A5, CYP4B1, CYSLTR1, CYSTM1, DAAM1, DAD1, DBP, DCAF6, DCK, DCN, DCP2, DCT, DCTN2, DCTN3, DDAH2, DDIT3, DDIT4, DDT, DDX1, DDX10, DDX17, DDX21, DDX39B, DDX3Y, DDX46, DDX5, DDX59, DDX6, DECR1, DEDD2, DEGS1, DEGS2, DENND2B, DESI1, DEXI, DGAT2, DGCR6L, DGKA, DHCR24, DHCR7, DHFR, DHRS3, DHRS4, DHX9, DIAPH1, DKK3, DLG1, DLK1, DLK2, DLST, DLX3, DMAC2, DNAJB1, DNAJB14, DNAJB2, DNAJB4, DNAJC10, DNAJC15, DNAJC19, DNAJC4, DNAJC7, DNAJC9, DNMT1, DNPH1, DOCK1, DOCK7, DPH5, DPM1, DPM2, DPM3, DPYSL2, DSC3, DST, DTNBP1, DTWD1, DTYMK, DUSP1, DUSP10, DUSP11, DUSP2, DUSP4, DUT, DYNC2I2, DYNLL1, DYNLT1, EBPL, ECH1, ECHDC1, ECHDC2, ECI1, ECRG4, ECT2, EDF1, EDN1, EDN2, EDN3, EDNRB, EEF1A1, EEF1B2, EEF1D, EEF2, EEIG1, EFEMP1, EFHD2, EFNA1, EFNA3, EFNA5, EGR1, EGR3, EHBP1, EHD4, EHMT1, EI24, EID1, EIF1AX, EIF1AY, EIF1B, EIF2A, EIF2AK1, EIF2AK2, EIF2AK4, EIF2B2, EIF2B3, EIF3B, EIF3D, EIF3E, EIF3F, EIF3G, EIF3H, EIF3L, EIF3M, EIF4A2, EIF4B, EIF4E, EIF4G2, EIF4G3, EIF5B, ELL2, ELOVL1, ELOVL5, ELP6, EMC2, EMD, EML2, EMP1, EMP2, EMX2, ENO1, EPB41L2, EPC1, EPCAM, EPHA2, EPHB3, EPHB6, EPHX1, EPHX3, EPM2AIP1, EPN2, ERBB3, ERBIN, ERC1, ERGIC3, ERH, ERP44, ERRFI1, ESRRA, ETFB, ETHE1, ETV3, EWSR1, EXOC5, EXOC7, EXOSC7, EXOSC8, EXPH5, EZH2, F2RL1, F3, FABP7, FADD, FAM111B, FAM114A1, FAM120A, FAM13A, FAM177A1, FAM3C, FAM89B, FARP1, FAT1, FAU, FBL, FBLN1, FBRS, FBXL3, FBXL5, FBXO2, FBXO21, FBXO25, FBXO3, FBXO33, FBXO5, FBXO9, FCGRT, FER, FGD6, FGF7, FGFR1, FGFR1OP2, FHL1, FILIP1L, FKBP11, FLNA, FLNB, FMO1, FNBP1, FNIP2, FNTA, FOSB, FOXC1, FOXN3, FRMD4A, FRMD4B, FRYL, FSCN1, FST, FSTL1, FTH1, FUBP1, FXYD5, FXYD6, FYN, FZD6, G0S2, GABARAPL1, GABARAPL2, GADD45A, GADD45B, GADD45G, GADD45GIP1, GALNT1, GALNT3, GALT, GAMT, GAPDH, GAS2L1, GAS6, GATA3, GATM, GCFC2, GCHFR, GCLC, GFUS, GGPS1, GIGYF2, GINS2, GIPC1, GJB1, GJB2, GJB3, GLCE, GLO1, GLUL, GLYR1, GMCL1, GMNN, GMPR, GNA11, GNA15, GNAI2, GNAS, GNB1, GNB4, GNL1, GOLGA7, GOSR1, GOT1, GPATCH2L, GPATCH8, GPBP1, GPBP1L1, GPI, GPN3, GPRC5A, GPSM2, GPX4, GRB2, GRINA, GSDMC, GSDMD, GSK3B, GSN, GSTA4, GSTM3, GSTZ1, GTF2A2, GTF2I, GTF3A, GTF3C1, GULP1, GYPC, H1-1, H1-2, H1-3, H1-4, H2AC20, H2AC25, H2AC6, H2AX, H2AZ1, H2BC11, H2BC21, H2BC5, H3-3A, H3-3B, H4C3, HADHA, HBEGF, HBP1, HBS1L, HDAC1, HDAC2, HDAC5, HDGF, HDIP1, HEBP2, HELLS, HELZ, HES2, HES4, HEXA, HEXIM1, HIGD2A, HIP1, HIPK3, HK1, HLA-A, HLA-B, HLA-C, HLA-DPB1, HLA-DQB1, HLA-DRA, HLA-E, HLTF, HM13, HMGB1, HMGB2, HMGCS2, HMGN1, HMGN2, HMGN3, HNMT, HNRNPA0, HNRNPA1, HNRNPA2B1, HNRNPA3, HNRNPAB, HNRNPD, HNRNPDL, HNRNPF, HNRNPH2, HNRNPH3, HNRNPK, HNRNPM, HNRNPR, HNRNPU, HOXA5, HOXA9, HP1BP3, HPCAL1, HPF1, HPGD, HPS1, HRAS, HSBP1, HSBP1L1, HSD17B2, HSD17B8, HSP90AA1, HSP90AB1, HSP90B1, HSPA1A, HSPA1B, HSPA2, HSPA5, HSPA8, HSPB1, HSPE1, HTATIP2, HTATSF1, IBTK, ICE1, ICE2, ID1, ID3, IER2, IER3, IER5, IFI16, IFI27, IFI27L1, IFI27L2, IFI30, IFITM2, IFITM3, IFNGR1, IFRD1, IFT22, IFT25, IFT81, IGF2, IGFBP2, IGFBP5, IGFBP6, IGFBP7, IGFL3, IL13RA1, IL1R2, IL20RA, IL20RB, IL2RG, IL6ST, ILF3, ILK, IMPA2, IMPACT, IMPDH2, INAVA, INKA1, INO80D, INPP1, INTS6, IRAG2, IRF6, IRX3, ITGA2, ITGA6, ITGB1, ITGB8, ITM2A, ITM2C, ITPR2, IVNS1ABP, JKAMP, JMJD1C, JOSD1, JUN, JUNB, JUP, KARS1, KATNBL1, KBTBD7, KCTD20, KDELR2, KDM6B, KIAA1217, KIDINS220, KIF16B, KIF3A, KIFAP3, KLF11, KLF3, KLF4, KLF5, KLF6, KLHL42, KLK1, KLK11, KLK7, KLK8, KPLCE, KPNB1, KREMEN1, KREMEN2, KRT10, KRT13, KRT14, KRT15, KRT18, KRT19, KRT2, KRT5, KRT6B, KRT79, KRT8, KRT80, KTN1, LAD1, LAMA3, LAMB3, LAMB4, LAPTM4A, LARP1, LARS1, LBR, LCORL, LDAF1, LDHA, LDLR, LEO1, LEPROT, LETMD1, LGALS3BP, LGALS7, LGALS7B, LGI3, LGMN, LGR4, LIG1, LIMCH1, LIMS1, LIN7C, LMBRD1, LMCD1, LMNA, LMO4, LMO7, LNPK, LONRF1, LPAR6, LPCAT2, LPGAT1, LRBA, LRPPRC, LRRC1, LRRC75A, LRRC8A, LRRCC1, LRRFIP1, LSAMP, LSM2, LSM6, LSP1, LTAP1, LTB4R2, LTBP1, LTBP3, LTF, LTN1, LURAP1L, LY6D, LY6E, LY6K, LYAR, LYPD3, LYSET, LYST, LZIC, MAB21L4, MACF1, MAF, MAFB, MAFF, MAGED2, MAGEF1, MAGOH, MAP1B, MAP2K2, MAP2K3, MAP4, MAPKAP1, MAPKAPK2, MAPKAPK3, MARCHF7, MARCKS, MARCKSL1, MAST4, MAT2A, MBD2, MBNL2, MBOAT2, MBTPS1, MCC, MCM3, MCM6, MCRS1, MDH1, MDN1, MED26, MED30, MEF2A, MEF2C, MEGF9, MEIS2, MEPCE, MESD, MEST, METAP2, METTL16, MFAP1, MGLL, MGME1, MGST1, MIA, MICU2, MIDN, MIF, MIMS2, MINDY2, MIX23, MKLN1, MKNK2, MLANA, MLEC, MLF2, MLLT10, MLPH, MMAB, MMP28, MOB1A, MOB3B, MOB4, MOK, MORF4L1, MORF4L2, MPHOSPH10, MPHOSPH6, MPLKIP, MPST, MPZL1, MPZL2, MRE11, MRFAP1, MRPL10, MRPL12, MRPL15, MRPL20, MRPL22, MRPL23, MRPL33, MRPL34, MRPL4, MRPL40, MRPL41, MRPS18B, MRPS21, MRPS28, MRPS34, MRPS6, MSH2, MSH6, MSRB1, MSRB2, MT-ATP6, MT-CO1, MT-CO2, MT-CO3, MT-CYB, MT-ND1, MT-ND2, MT-ND3, MT-ND4, MT-ND4L, MT-ND5, MT1X, MT2A, MTCH1, MTERF2, MTPN, MTR, MTREX, MTSS1, MTUS1, MTX2, MUC15, MUCL1, MXRA5, MYC, MYL12A, MYL12B, MYLK, MYO1B, MYO9A, MYOF, MZT1, MZT2A, MZT2B, N4BP2L2, NAB1, NAB2, NACA, NAE1, NANS, NAP1L1, NAP1L4, NAPRT, NBEAL1, NBL1, NBN, NCBP3, NCK1, NCKAP5, NCOA4, NCOR1, NDE1, NDFIP2, NDN, NDRG1, NDUFA10, NDUFA11, NDUFA5, NDUFAF3, NDUFB1, NDUFB4, NDUFB8, NDUFC2, NECTIN1, NEDD9, NEO1, NF1, NFAT5, NFE2L1, NFE2L2, NFIA, NFIB, NFIC, NFIX, NFKBIA, NFKBIZ, NHSL3, NIFK, NINJ1, NME3, NMI, NMRAL1, NMRK1, NMT2, NOB1, NOL3, NOP16, NOP53, NOP56, NOTCH3, NPC2, NPIPB5, NPM3, NQO1, NR4A1, NR4A2, NRDC, NSA2, NSD1, NSD3, NTPCR, NUCB2, NUCLEOLIN, NUDCD2, NUDT1, NUDT14, NUDT22, NUDT4, NUDT5, NUMB, NUP107, NUP35, NXF1, OAZ1, OCA2, ODC1, OLA1, ORC4, ORC6, OS9, OSBPL6, OSGEP, OST4, OSTC, OVOL1, OXA1L, P4HA2, P4HB, PA2G4, PABPC1, PAFAH1B3, PAICS, PAIP2, PAK6, PALMD, PALS1, PAPOLA, PARD6G, PARP1, PATJ, PAX3, PBRM1, PCBP1, PCBP2, PCID2, PCM1, PCMTD1, PCMTD2, PCNA, PCNP, PDCD6, PDCD7, PDCL3, PDGFA, PDHB, PDIA3, PDIA4, PDIA6, PDK1, PDLIM1, PDLIM4, PDS5B, PDXK, PDZD8, PDZK1IP1, PEF1, PEG10, PER1, PER2, PET100, PFKP, PFN1, PGAM1, PGAP1, PGD, PGP, PHAX, PHB2, PHF3, PHIP, PHLDA2, PHLDA3, PIAS1, PIBF1, PICALM, PIGP, PIK3C2A, PIK3C2G, PIK3C3, PIK3CB, PIK3R1, PIN1, PIP4P2, PITX2, PKN2, PLA2G4F, PLAU, PLBD1, PLD3, PLEKHA1, PLEKHB2, PLEKHF1, PLEKHF2, PLK2, PLK3, PLLP, PLP1, PLPP1, PLPP2, PLPPR4, PLRG1, PLS3, PLTP, PMEL, PMF1, PML, PMP22, PNISR, PNKD, PNP, PNPLA2, PNPLA4, PNPT1, PNRC2, POLK, POLR1D, POLR1E, POLR1F, POLR1G, POLR2A, POLR2B, POLR2J3, POLR2K, POMP, PON2, POP5, PPA1, PPFIBP1, PPIA, PPIF, PPIP5K2, PPME1, PPP1CA, PPP1CC, PPP1R12A, PPP1R12B, PPP1R13L, PPP1R14B, PPP1R16A, PPP1R18, PPP2R3A, PPP2R5C, PPP4R3B, PPP6C, PPT1, PRDX5, PRELID1, PRKAR2A, PRKDC, PRMT2, PRPF18, PRPF39, PRPF40A, PRR13, PRRC2B, PRRG2, PRSS8, PRXL2A, PSAT1, PSIP1, PSMA1, PSMA4, PSMB1, PSMB3, PSMB4, PSMB6, PSMB7, PSMB9, PSMC2, PSMC3, PSMD2, PSMD6, PSME1, PSMG3, PSPC1, PTAR1, PTBP3, PTCD3, PTDSS1, PTGDS, PTGS1, PTHLH, PTK2, PTMA, PTN, PTOV1, PTP4A1, PTPA, PTPN13, PTPN14, PTPN6, PTPRF, PTPRZ1, PTTG1IP, PUF60, PURA, PYCARD, PYDC1, PYURF, QPCT, RAB13, RAB18, RAB40C, RAB4A, RAB5A, RAB7B, RAB9A, RABGAP1, RAC1, RAC3, RACK1, RAD21, RAD23A, RAD23B, RAD51C, RAI14, RALB, RALGAPA1, RALGDS, RALY, RANBP1, RANBP6, RAP1B, RAPGEF5, RAPGEFL1, RARG, RARS2, RASGEF1B, RBBP7, RBM14, RBM17, RBM5, RBM6, RBM8A, RBMS1, RBMX, RCC1, RCCD1, RCN2, REEP4, REL, RERE, RERG, RETREG2, REV3L, RGCC, RGS16, RHOD, RHOG, RHOT1, RHOV, RIF1, RIN2, RLF, RNASEH2A, RNASEH2C, RNASEK, RND3, RNF126, RNF19A, RNF43, RNF7, RNH1, ROBO1, ROMO1, RPL10, RPL10A, RPL11, RPL12, RPL13, RPL13A, RPL14, RPL15, RPL17, RPL18, RPL18A, RPL19, RPL22, RPL22L1, RPL23, RPL23A, RPL24, RPL26, RPL27, RPL27A, RPL28, RPL29, RPL3, RPL30, RPL31, RPL32, RPL34, RPL35, RPL35A, RPL36, RPL36A, RPL36AL, RPL37, RPL37A, RPL38, RPL39, RPL4, RPL41, RPL5, RPL6, RPL7A, RPL8, RPL9, RPLP0, RPLP1, RPLP2, RPP25, RPP38, RPS10, RPS11, RPS12, RPS13, RPS14, RPS15, RPS15A, RPS16, RPS17, RPS18, RPS19, RPS2, RPS20, RPS21, RPS23, RPS24, RPS25, RPS26, RPS27, RPS27A, RPS28, RPS29, RPS3, RPS3A, RPS4X, RPS4Y1, RPS5, RPS6, RPS6KB1, RPS6KB2, RPS7, RPS8, RPSA, RRAD, RRAGD, RRS1, RSRC1, RTN4, RTRAF, RUNX1, RUVBL1, RWDD1, S100A1, S100A4, S100A6, S100A7, S100A8, S100A9, S1PR5, SAMD1, SAP18, SART3, SAT1, SBSN, SC5D, SCAF11, SCAPER, SCARB2, SCEL, SCFD1, SCOC, SCP2, SCPEP1, SCUBE2, SDC1, SDC2, SDC4, SDCBP2, SDE2, SDF2L1, SDHA, SDHD, SDR16C5, SEC62, SEH1L, SELENOF, SELENOM, SELENOP, SEMA3C, SENP6, SEPTIN10, SEPTIN7, SERINC2, SERP1, SERPINA12, SERPINB2, SERPINE2, SERPINF1, SERPINH1, SERTAD1, SERTAD4, SESN3, SET, SETD2, SF1, SF3A2, SF3B1, SF3B2, SFN, SFRP1, SFXN1, SGCE, SGK1, SH3BGRL, SH3GLB2, SH3KBP1, SHMT1, SHPRH, SHTN1, SIRAL2, SIVA1, SKA2, SKIC3, SKIC8, SKIL, SKP1, SLC16A1, SLC1A3, SLC20A1, SLC24A5, SLC25A1, SLC25A25, SLC25A3, SLC25A4, SLC25A5, SLC25A6, SLC27A3, SLC29A1, SLC2A1, SLC30A9, SLC38A2, SLC39A10, SLC3A2, SLC4A7, SLC6A6, SLC6A8, SLC71A1, SLCO3A1, SLF2, SLIRP, SLK, SLPI, SLTM, SMAD3, SMARCA1, SMARCA2, SMARCA5, SMARCAD1, SMARCB1, SMARCC1, SMARCC2, SMC1A, SMC3, SMC4, SMCHD1, SMG6, SMIM12, SMIM29, SMIM30, SMOC2, SMPDL3A, SNAPC2, SNCA, SNRNP70, SNRPA1, SNRPB, SNRPF, SNW1, SNX1, SNX12, SNX21, SNX6, SOD1, SON, SOS1, SOSTDC1, SOWAHC, SOX15, SOX4, SOX9, SP3, SPAG9, SPARC, SPARCL1, SPART, SPATC1L, SPATS2L, SPCS2, SPEN, SPG21, SPINK5, SPNS1, SPRY1, SPTAN1, SPTBN1, SPTSSA, SQOR, SQSTM1, SRD5A1, SRD5A3, SREBF1, SRGAP3, SRI, SRM, SRP14, SRP54, SRP9, SRPRA, SRPRB, SRSF1, SRSF3, SRSF5, SSB, SSPN, SSX2IP, ST13, ST3GAL4, ST3GAL5, ST6GALNAC2, STAT6, STK24, STK3, STMN1, STMN3, STOM, STT3B, STUB1, STX17, SUCLG1, SULT1E1, SUMO1, SUMO2, SUMO3, SUPT20H, SUZ12, SWAP70, SYAP1, SYNE2, SYNGR2, SYNPO2, SYPL1, SYTL1, TACSTD2, TAF10, TAF1D, TAF7, TAGLN2, TANC1, TAOK3, TASOR, TASOR2, TATDN1, TAX1BP1, TBC1D15, TBCC, TBX3, TCF12, TCF4, TCN1, TDRD3, TENM2, TENT5A, TENT5B, TERF1, TET2, TEX30, TFAP2B, TFAP2C, TGFBI, TGIF1, TGOLN2, THBD, THEM5, THOC1, THOC2, THOC3, THUMPD1, TIA1, TIAM1, TIFA, TIMM9, TIMP2, TIMP3, TINAGL1, TINCR, TKT, TLCD3A, TLE4, TM2D1, TM4SF1, TM7SF3, TM9SF2, TMBIM1, TMBIM4, TMBIM6, TMCO1, TMED2, TMED3, TMEM106B, TMEM123, TMEM128, TMEM14A, TMEM154, TMEM165, TMEM170A, TMEM219, TMEM230, TMEM237, TMEM245, TMEM258, TMEM41A, TMEM45A, TMEM59, TMEM79, TMEM98, TMOD3, TMPO, TMSB10, TMSB4X, TMTC3, TNC, TNFRSF19, TNFSF10, TNNT1, TNNT3, TOB2, TOM1L1, TOMM20, TOMM7, TOP1, TOP2A, TP53, TP63, TPD52, TPD52L1, TPGS2, TPM1, TPM2, TPP1, TPRG1, TPT1, TPX2, TRIB1, TRIM2, TRIM29, TRIM47, TRIM7, TRIP12, TRMT10C, TRMT112, TRMT13, TRPM1, TRPM7, TSC22D1, TSC22D3, TSHZ2, TSPAN13, TSPAN3, TSPYL1, TSPYL2, TSR3, TTC14, TTC17, TTC32, TTC38, TTF1, TTF2, TTK, TTL, TUBA1A, TUBA1B, TUBA1C, TUBB, TUBB2A, TUFM, TUSC3, TUT4, TWF2, TXNDC15, TXNIP, TXNL4A, TYMP, TYR, TYRP1, U2AF2, U2SURP, UBA1, UBA3, UBA52, UBAC1, UBC, UBE2E2, UBE2E3, UBE2I, UBE2N, UBE2S, UBE2T, UBE3A, UBL5, UBR2, UBXN1, UBXN4, UBXN6, UCHL3, UCP2, UFM1, UGP2, UQCR10, UQCR11, UQCRB, UQCRH, UQCRQ, USP10, USP33, USP34, USP47, USP48, USP8, UTP6, UTRN, UVRAG, UXS1, VAMP5, VAPA, VASP, VAT1, VAV3, VBP1, VCF1, VCL, VDAC1, VDAC2, VDR, VEPH1, VPS13A, VPS13C, VPS25, VPS26A, VPS29, VPS37B, VPS41, VPS51, VRK1, VSNL1, WASHC4, WDR20, WDR3, WDR74, WHAMM, WLS, WNK1, WNT10A, WNT2B, WNT4, WRN, WWTR1, XBP1, XPO1, XRN1, YBX1, YBX3, YES1, YIPF4, YLPM1, YME1L1, YTHDC2, YTHDF2, YWHAH, YWHAQ, YY1, ZBED1, ZBED2, ZBED6, ZBTB7A, ZBTB7B, ZC2HC1A, ZC3H11A, ZC3H12A, ZC3H15, ZC3H7A, ZCCHC10, ZCRB1, ZDHHC13, ZDHHC3, ZFAND2A, ZFC3H1, ZFP36, ZFP36L1, ZFP36L2, ZFP91, ZFYVE16, ZG16B, ZMYND8, ZNF143, ZNF148, ZNF217, ZNF277, ZNF280D, ZNF292, ZNF296, ZNF326, ZNF33A, ZNF385A, ZNF503, ZNF518A, ZNF524, ZNF57, ZNF581, ZNF593, ZNF638, ZNF644, ZNF655, ZNF703, ZNF704, ZNF750, ZNF800, ZNF90, ZNF91, ZNHIT6, ZRANB2, ZWINT, ZZZ3
